Gene lists read by software from the paper's tables and supplementary files (Rummagene). Names were converted to human gene symbols, whatever the organism studied; row order is not kept.

Genes (1095): A1BG, A2M, ABCA2, ABCB9, ABHD14A, ABI3BP, ACE, ACHE, ACTA1, ACTA2, ACTB, ACTBL2, ACTC1, ACTG1, ACTG2, ADA2, ADAM10, ADAM11, ADAM15, ADAM22, ADAM23, ADAM9, ADAMTS2, ADAMTS4, ADAMTS8, ADGRB1, ADGRB2, ADGRB3, ADGRL1, ADGRL3, ADIPOQ, AEBP1, AFM, AGA, AGRN, AGT, AHSG, AJAP1, ALB, ALCAM, ALDH1A1, ALDOA, ALDOC, AMBP, AMY2B, ANG, ANGPTL2, ANGPTL7, ANPEP, ANXA5, AP2B1, APCS, APLP1, APLP2, APOA1, APOA2, APOA4, APOB, APOC1, APOC2, APOC3, APOD, APOE, APOF, APOH, APOL1, APOM, ARMH4, ARSA, ART3, ASAH1, ASPH, ATF6B, ATP6AP1, ATP6AP2, ATRN, AXL, AZGP1, B2M, B3GALNT1, B3GNT2, B3GNT9, B4GALT1, B4GALT5, B4GAT1, BASP1, BCAM, BCAN, BCHE, BDNF, BGN, BLMH, BMP1, BPNT2, BSG, BTD, C11orf87, C16orf89, C1QA, C1QB, C1QC, C1QTNF3, C1QTNF4, C1R, C1RL, C1S, C1orf56, C2, C3, C4A, C4B, C4BPA, C5, C6, C7, C8A, C8B, C8G, C9, CA1, CA10, CA11, CA2, CA4, CACHD1, CACNA2D1, CACNA2D2, CACNA2D3, CADM1, CADM2, CADM3, CADM4, CALB1, CALCA, CALM1, CALR, CAMK2A, CAMK2D, CANT1, CANX, CAPG, CARTPT, CAT, CBLN1, CBLN2, CBLN3, CBLN4, CBR1, CBR3, CCDC126, CCER2, CCK, CCL14, CCN2, CCN3, CD109, CD14, CD163, CD200, CD248, CD44, CD55, CD59, CD5L, CD81, CD9, CD93, CD99L2, CDH10, CDH11, CDH13, CDH15, CDH18, CDH2, CDH22, CDH4, CDH5, CDH6, CDH7, CDH8, CDKL1, CEL, CELSR2, CEMIP, CENPF, CETP, CFB, CFD, CFH, CFHR1, CFHR2, CFI, CFL1, CFP, CGREF1, CHAD, CHGA, CHGB, CHI3L1, CHL1, CHRD, CHRDL1, CHST10, CHST15, CHST8, CKB, CLASRP, CLEC11A, CLEC3B, CLIC1, CLIC4, CLN5, CLSTN1, CLSTN2, CLSTN3, CLU, CLUL1, CNDP1, CNR1, CNTFR, CNTN1, CNTN2, CNTN3, CNTN4, CNTN6, CNTNAP2, CNTNAP4, CNTNAP5, COCH, COL12A1, COL14A1, COL15A1, COL18A1, COL1A1, COL1A2, COL28A1, COL3A1, COL4A1, COL4A2, COL5A1, COL6A1, COL6A2, COL6A3, COLEC12, COMP, COTL1, CP, CPB1, CPB2, CPD, CPE, CPN1, CPN2, CPQ, CPVL, CRABP1, CRELD1, CRISP3, CRP, CRTAC1, CSF1, CSF1R, CSPG4, CSPG5, CST3, CST6, CSTB, CTBS, CTSA, CTSB, CTSC, CTSD, CTSF, CTSH, CTSK, CTSL, CTSO, CTSS, CTSV, CTSZ, CUTA, CXADR, CXCL12, CXCL16, CYCS, CYTL1, DAG1, DBI, DCC, DCD, DCN, DDAH1, DDB1, DDR1, DEFA1, DEFA3, DES, DGCR2, DIPK1C, DIPK2B, DKK3, DLD, DLK2, DLST, DMXL2, DNAAF1, DNAJC3, DNASE2, DNER, DOCK10, DPP10, DPP6, DPP7, DPT, DSC2, DSC3, DSG2, DTD1, ECM1, ECM2, ECRG4, EDN3, EFCAB14, EFEMP1, EFEMP2, EFNA1, EFNA3, EFNB1, EFNB2, EGFR, EIF4G3, EMILIN1, EMILIN2, ENDOD1, ENO1, ENO2, ENPP2, ENPP6, EPDR1, EPHA10, EPHA4, EPHA5, EPHA7, EPHB2, EPHB6, ERAP1, ERP44, ESAM, EXOC3L4, EXT2, EXTL2, F10, F11, F12, F13A1, F13B, F2, F5, F9, FABP3, FABP5, FAIM2, FAM20C, FAM234B, FAM3C, FAP, FAT2, FBLN1, FBLN2, FBLN5, FBLN7, FBN1, FCGBP, FCGR2A, FCGR2C, FCGR3A, FCGR3B, FCN3, FETUB, FGA, FGB, FGFR1, FGFR2, FGFR3, FGG, FGL2, FITM1, FKBP1A, FLNA, FMOD, FN1, FOLR1, FOLR2, FRMPD1, FRRS1L, FRZB, FSCN1, FSTL1, FSTL3, FSTL4, FSTL5, FUCA1, FUCA2, GAA, GALNS, GALNT1, GALNT10, GALNT13, GALNT15, GALNT16, GALNT18, GALNT2, GALNT6, GALNT7, GANAB, GAP43, GAPDH, GAPDHS, GAS6, GASK1B, GBA1, GC, GDA, GDF11, GDI1, GDI2, GFRA2, GGCT, GGH, GLDN, GLG1, GLO1, GLRX, GM2A, GMFB, GMFG, GNAS, GNPTG, GNRH1, GNS, GOLIM4, GOLM1, GOLM2, GOT1, GOT2, GPC1, GPI, GPLD1, GPNMB, GPR158, GPR37, GPR37L1, GPX3, GRB2, GRIA2, GRIA4, GRN, GSN, GSS, GSTO1, GSTP1, GZMH, HABP2, HAPLN4, HAVCR2, HBA1, HBB, HBD, HBZ, HEG1, HEXA, HEXB, HFE, HGFAC, HJV, HLA-A, HLA-G, HP, HPR, HPRT1, HPX, HRG, HS6ST2, HS6ST3, HSP90B1, HSPA13, HSPA1A, HSPA5, HSPA8, HSPA9, HSPE1, HSPG2, HTRA1, HYAL1, HYI, HYOU1, ICAM1, ICAM2, ICAM5, ICOSLG, IDS, IFNAR2, IGF2, IGF2R, IGFALS, IGFBP2, IGFBP3, IGFBP4, IGFBP5, IGFBP6, IGFBP7, IGLL1, IGLL5, IGLON5, IGSF21, IGSF8, IL18BP, IL1RAP, IL6R, IL6ST, IMPA1, INPP5D, ISLR, ISLR2, ITGBL1, ITIH1, ITIH2, ITIH3, ITIH4, ITIH5, ITM2B, JAM2, JAM3, JCHAIN, KCTD12, KDM2A, KIAA0319, KIAA0319L, KIAA1549L, KIT, KITLG, KLK11, KLK6, KLKB1, KNG1, KRT1, KRT10, KRT12, KRT16, KRT18, KRT2, KRT222, KRT24, KRT26, KRT27, KRT28, KRT5, KRT6B, KRT9, L1CAM, LAIR1, LAIR2, LAMA2, LAMA4, LAMB1, LAMB2, LAMC1, LAMP1, LAMP2, LBP, LCAT, LCN2, LCP1, LDHA, LDHAL6A, LDHB, LDHC, LFNG, LGALS1, LGALS3, LGALS3BP, LGMN, LINGO1, LMAN1, LMAN2, LOC102724971, LRG1, LRP1, LRP11, LRP1B, LRP8, LRRC4, LRRC4B, LRRN1, LRRTM2, LSAMP, LSR, LTBP1, LTBP2, LTBP4, LTF, LUM, LY6H, LYNX1, LYVE1, LYZ, MAG, MAN1A1, MAN1A2, MAN1B1, MAN1C1, MAN2A1, MAN2A2, MAN2B2, MANBA, MANEAL, MANSC1, MARCKS, MASP1, MATN2, MB, MCAM, MDGA1, MDGA2, MDH1, MDH2, MDK, MDN1, MEGF10, MEGF8, MEGF9, MELTF, MERTK, METRN, METRNL, METTL18, MFAP4, MFGE8, MFRP, MGAT1, MGAT2, MGAT3, MGAT5, MGP, MIA, MIA3, MIF, MINPP1, MLEC, MMP11, MMP14, MMP17, MMP2, MMRN2, MOG, MPZ, MRC1, MRC2, MSLN, MSN, MST1, MSTN, MT1A, MT1B, MT1E, MT1F, MT1G, MT1H, MT1X, MT3, MXRA7, MXRA8, MYDGF, MYOC, NAGA, NAGLU, NAXE, NBL1, NCAM1, NCAM2, NCAN, NCMAP, NCSTN, NDRG2, NDRG4, NDST1, NECTIN1, NEFL, NEGR1, NELL2, NENF, NEO1, NFASC, NGFR, NICOL1, NID1, NID2, NLGN1, NLGN2, NOTCH2, NOTCH3, NPC2, NPDC1, NPEPPS, NPM1, NPPC, NPTN, NPTX1, NPTX2, NPTXR, NPY, NRCAM, NRGN, NRN1, NRP1, NRP2, NRXN1, NRXN2, NRXN3, NSG1, NTM, NTNG1, NTRK2, NTRK3, NUCB1, NUCB2, NXPH1, NXPH4, OAF, OGN, OLFM1, OLFM2, OLFML2A, OLFML3, OMD, OMG, OPCML, OPTN, ORM1, ORM2, OXT, P4HB, PALM, PAM, PAPLN, PARK7, PBXIP1, PCDH1, PCDH10, PCDH17, PCDH7, PCDH8, PCDH9, PCDHAC2, PCDHGC3, PCDHGC5, PCMT1, PCOLCE, PCSK1, PCSK1N, PCSK2, PCYOX1, PDGFA, PDGFB, PDGFRB, PDIA3, PDIA4, PDYN, PEBP1, PEBP4, PENK, PEPD, PFN1, PGAM1, PGAM4, PGK1, PGK2, PGLYRP2, PGM1, PGRMC1, PGRMC2, PHLDB3, PI16, PIANP, PIGR, PIK3IP1, PITHD1, PKM, PLA2G15, PLBD2, PLD3, PLD4, PLEKHB1, PLG, PLGLB1, PLGLB2, PLOD1, PLOD3, PLS1, PLTP, PLXDC1, PLXDC2, PLXNB2, PLXNB3, PNOC, PODXL2, POMGNT1, PON1, PON3, POTEE, POTEF, POTEI, PPIA, PPIAL4G, PPIB, PPIC, PPP5C, PRAP1, PRCP, PRDX1, PRDX2, PRDX4, PRDX6, PRELP, PRG4, PRKCSH, PRNP, PROC, PROCR, PROS1, PROZ, PRRG1, PRRT2, PRRT3, PRSS1, PRSS2, PRSS23, PSAP, PSAT1, PTGDS, PTN, PTPRD, PTPRF, PTPRG, PTPRJ, PTPRN, PTPRN2, PTPRR, PTPRS, PTPRZ1, PVALB, PVR, PZP, QDPR, QPCT, QSOX1, QSOX2, RAB1A, RAB1B, RAB35, RAD23B, RARRES2, RBP4, RCN1, RCN2, RELN, RGMA, RGMB, RIDA, RNASE1, RNASE2, RNASE4, RNASE6, RNASET2, RNF13, ROBO1, ROBO2, RPS27A, RTN1, RTN4R, RTN4RL1, RTN4RL2, S100A6, S100B, SAA1, SAA4, SCG2, SCG3, SCG5, SCGB1A1, SCN3B, SCN4B, SCRG1, SCUBE2, SDF4, SELENBP1, SELENOM, SELENOP, SELL, SELPLG, SEMA3A, SEMA3B, SEMA3C, SEMA3G, SEMA4B, SEMA6A, SEMA6C, SEMA6D, SEMA7A, SERPINA1, SERPINA10, SERPINA3, SERPINA4, SERPINA5, SERPINA6, SERPINA7, SERPINC1, SERPIND1, SERPINE2, SERPINF1, SERPINF2, SERPING1, SERPINI1, SEZ6, SEZ6L, SEZ6L2, SFRP4, SGCE, SH3BGRL, SH3BGRL3, SHBG, SHISA5, SHISA6, SHISA8, SIAE, SIGLEC14, SIGLEC5, SIRPA, SIRPB1, SIRPG, SLC38A10, SLC39A10, SLC3A2, SLC5A5, SLC6A1, SLIT1, SLITRK1, SLITRK4, SLITRK5, SLPI, SMOC1, SMPD1, SMPDL3A, SMPDL3B, SNCA, SNCG, SNED1, SOD1, SOD2, SOD3, SORCS1, SORCS2, SORCS3, SORL1, SORT1, SPARC, SPARCL1, SPINK6, SPINT1, SPINT2, SPOCK1, SPOCK2, SPOCK3, SPON1, SPON2, SPP1, SPRING1, SRPX, SSC5D, SST, ST6GAL2, ST6GALNAC1, ST8SIA3, ST8SIA5, STC2, STK31, STMN1, STMN2, STMN4, SULF2, SUN3, SUSD5, SYT1, TAC3, TAFA5, TAGLN, TALDO1, TATDN1, TCN2, TEX15, TF, TFRC, TGFBI, TGFBR3, TGM4, TGOLN2, THBS1, THBS2, THBS4, THY1, TIMP1, TIMP2, TIMP4, TK2, TKT, TMCC1, TMED7, TMEFF1, TMEM132A, TMEM132B, TMEM132C, TMEM132D, TMEM25, TMEM59L, TMPRSS13, TMSB10, TMSB4X, TMSB4Y, TNFRSF12A, TNFRSF21, TNR, TNXB, TPBG, TPD52, TPI1, TPM1, TPM2, TPP1, TREM2, TRHDE, TRIM3, TTR, TUBA1A, TUBA1B, TUBA1C, TWSG1, TXN, TXNDC5, TYRO3, UACA, UBA52, UBB, UBC, UBE2L3, UBE2V1, UBQLN1, UBQLN2, UBQLN4, UCHL1, UGT8, UNC5B, UNC5C, UNC5D, UQCC4, USH2A, VAPA, VASN, VCAM1, VCAN, VCL, VGF, VIM, VSIG4, VSTM2A, VSTM2B, VTN, VWA1, VWC2, VWF, WBP2, WDR1, WFDC1, WFDC2, WFIKKN1, WFIKKN2, XAB2, XPNPEP1, XXYLT1, XYLT1, YIPF3, YWHAB, YWHAE, YWHAG, YWHAZ, ZP2
Column: DAD2-14-e12286-s002.xlsx-Table_S1-Unnamed_2
Caption: or homologous genes into protein scores and pooled the data (5039 proteins, see Table **S1**)  Supporting information  Click here for additional data file

Genes (1077): A1BG, A2M, ABCA2, ABCB9, ABHD14A, ABI3BP, ACE, ACHE, ACTA1, ACTB, ACTBL2, ACTG1, ADA2, ADAM10, ADAM11, ADAM15, ADAM22, ADAM23, ADAM9, ADAMTS2, ADAMTS4, ADAMTS8, ADGRB1, ADGRB2, ADGRB3, ADGRL1, ADGRL3, ADIPOQ, AEBP1, AFM, AGA, AGRN, AGT, AHSG, AJAP1, ALB, ALCAM, ALDH1A1, ALDOA, ALDOC, AMBP, AMY2B, ANG, ANGPTL2, ANGPTL7, ANPEP, ANXA5, AP2B1, APCS, APLP1, APLP2, APOA1, APOA2, APOA4, APOB, APOC1, APOC2, APOC3, APOD, APOE, APOF, APOH, APOL1, APOM, ARMH4, ARSA, ART3, ASAH1, ASPH, ATF6B, ATP6AP1, ATP6AP2, ATRN, AXL, AZGP1, B2M, B3GALNT1, B3GNT2, B3GNT9, B4GALT1, B4GALT5, B4GAT1, BASP1, BCAM, BCAN, BCHE, BDNF, BGN, BLMH, BMP1, BPNT2, BSG, BTD, C11orf87, C16orf89, C1QA, C1QTNF3, C1QTNF4, C1R, C1RL, C1S, C1orf56, C2, C3, C4A, C4B, C4BPA, C5, C6, C7, C8A, C8G, C9, CA1, CA10, CA11, CA2, CA4, CACHD1, CACNA2D1, CACNA2D2, CACNA2D3, CADM1, CADM2, CADM3, CADM4, CALB1, CALCA, CALM1, CALR, CAMK2A, CAMK2D, CANT1, CANX, CAPG, CARTPT, CAT, CBLN1, CBLN2, CBLN3, CBLN4, CBR1, CBR3, CCDC126, CCER2, CCK, CCL14, CCN2, CCN3, CD109, CD14, CD163, CD200, CD248, CD44, CD55, CD59, CD5L, CD81, CD9, CD93, CD99L2, CDH10, CDH11, CDH13, CDH15, CDH18, CDH2, CDH22, CDH4, CDH5, CDH6, CDH7, CDH8, CDKL1, CEL, CELSR2, CEMIP, CENPF, CETP, CFB, CFD, CFH, CFHR1, CFHR2, CFI, CFL1, CFP, CGREF1, CHAD, CHGA, CHGB, CHI3L1, CHL1, CHRD, CHRDL1, CHST10, CHST15, CHST8, CKB, CLASRP, CLEC11A, CLEC3B, CLIC1, CLIC4, CLN5, CLSTN1, CLSTN2, CLSTN3, CLU, CLUL1, CNDP1, CNR1, CNTFR, CNTN1, CNTN2, CNTN3, CNTN4, CNTN6, CNTNAP2, CNTNAP4, CNTNAP5, COCH, COL12A1, COL14A1, COL15A1, COL18A1, COL1A1, COL1A2, COL28A1, COL3A1, COL4A1, COL4A2, COL5A1, COL6A1, COL6A2, COL6A3, COLEC12, COMP, COTL1, CP, CPB1, CPB2, CPD, CPE, CPN1, CPN2, CPQ, CPVL, CRABP1, CRELD1, CRISP3, CRP, CRTAC1, CSF1, CSF1R, CSPG4, CSPG5, CST3, CST6, CSTB, CTBS, CTSA, CTSB, CTSC, CTSD, CTSF, CTSH, CTSK, CTSL, CTSO, CTSS, CTSV, CTSZ, CUTA, CXADR, CXCL12, CXCL16, CYCS, CYTL1, DAG1, DBI, DCC, DCD, DCN, DDAH1, DDB1, DDR1, DEFA1, DEFA3, DES, DGCR2, DIPK1C, DIPK2B, DKK3, DLD, DLK2, DLST, DMXL2, DNAAF1, DNAJC3, DNASE2, DNER, DOCK10, DPP10, DPP6, DPP7, DPT, DSC2, DSC3, DSG2, DTD1, ECM1, ECM2, ECRG4, EDN3, EFCAB14, EFEMP1, EFEMP2, EFNA1, EFNA3, EFNB1, EFNB2, EGFR, EIF4G3, EMILIN1, EMILIN2, ENDOD1, ENO1, ENO2, ENPP2, ENPP6, EPDR1, EPHA10, EPHA4, EPHA5, EPHA7, EPHB2, EPHB6, ERAP1, ERP44, ESAM, EXOC3L4, EXT2, EXTL2, F10, F11, F12, F13A1, F13B, F2, F5, F9, FABP3, FABP5, FAIM2, FAM20C, FAM234B, FAM3C, FAP, FAT2, FBLN1, FBLN2, FBLN5, FBLN7, FBN1, FCGBP, FCGR2A, FCGR2C, FCGR3A, FCGR3B, FCN3, FETUB, FGA, FGB, FGFR1, FGFR2, FGFR3, FGL2, FITM1, FKBP1A, FLNA, FMOD, FN1, FOLR1, FOLR2, FRMPD1, FRRS1L, FRZB, FSCN1, FSTL1, FSTL3, FSTL4, FSTL5, FUCA1, FUCA2, GAA, GALNS, GALNT1, GALNT10, GALNT13, GALNT15, GALNT16, GALNT18, GALNT2, GALNT6, GALNT7, GANAB, GAP43, GAPDH, GAPDHS, GAS6, GASK1B, GBA1, GC, GDA, GDF11, GDI1, GDI2, GFRA2, GGCT, GGH, GLDN, GLG1, GLO1, GLRX, GM2A, GMFB, GMFG, GNAS, GNPTG, GNRH1, GNS, GOLIM4, GOLM1, GOLM2, GOT1, GOT2, GPC1, GPI, GPLD1, GPNMB, GPR158, GPR37, GPR37L1, GPX3, GRB2, GRIA2, GRIA4, GRN, GSN, GSS, GSTO1, GSTP1, GZMH, HABP2, HAPLN4, HAVCR2, HBA1, HBB, HBD, HBZ, HEG1, HEXA, HEXB, HFE, HGFAC, HJV, HLA-A, HLA-C, HLA-G, HP, HPR, HPRT1, HPX, HRG, HS6ST2, HS6ST3, HSP90B1, HSPA13, HSPA1A, HSPA5, HSPA8, HSPA9, HSPE1, HSPG2, HTRA1, HYAL1, HYI, HYOU1, ICAM1, ICAM2, ICAM5, ICOSLG, IDS, IFNAR2, IGF2, IGF2R, IGFALS, IGFBP2, IGFBP3, IGFBP4, IGFBP5, IGFBP6, IGFBP7, IGLL1, IGLON5, IGSF21, IGSF8, IL18BP, IL1RAP, IL6R, IL6ST, IMPA1, INPP5D, ISLR, ISLR2, ITGBL1, ITIH1, ITIH2, ITIH3, ITIH4, ITIH5, ITM2B, JAM2, JAM3, JCHAIN, KCTD12, KDM2A, KIAA0319, KIAA0319L, KIAA1549L, KIT, KITLG, KLK11, KLK6, KLKB1, KNG1, KRT1, KRT10, KRT12, KRT16, KRT18, KRT2, KRT222, KRT24, KRT26, KRT27, KRT28, KRT5, KRT6B, KRT9, L1CAM, LAIR1, LAIR2, LAMA2, LAMA4, LAMB1, LAMB2, LAMC1, LAMP1, LAMP2, LBP, LCAT, LCN2, LCP1, LDHA, LDHAL6A, LDHB, LDHC, LFNG, LGALS1, LGALS3, LGALS3BP, LGMN, LINGO1, LMAN1, LMAN2, LOC102724971, LRG1, LRP1, LRP11, LRP1B, LRP8, LRRC4, LRRC4B, LRRN1, LRRTM2, LSAMP, LSR, LTBP1, LTBP2, LTBP4, LTF, LUM, LY6H, LYNX1, LYVE1, LYZ, MAG, MAN1A1, MAN1A2, MAN1B1, MAN1C1, MAN2A1, MAN2A2, MAN2B2, MANBA, MANEAL, MANSC1, MAPT, MARCKS, MASP1, MATN2, MB, MCAM, MDGA1, MDGA2, MDH1, MDH2, MDK, MDN1, MEGF10, MEGF8, MEGF9, MELTF, MERTK, METRN, METRNL, METTL18, MFAP4, MFGE8, MFRP, MGAT1, MGAT2, MGAT3, MGAT5, MGP, MIA, MIA3, MIF, MINPP1, MLEC, MMP11, MMP14, MMP17, MMP2, MMRN2, MOG, MPZ, MRC1, MRC2, MSLN, MSN, MST1, MSTN, MT1A, MT1B, MT1E, MT1F, MT3, MXRA7, MXRA8, MYDGF, MYOC, NAGA, NAGLU, NAXE, NBL1, NCAM1, NCAM2, NCAN, NCMAP, NCSTN, NDRG2, NDRG4, NDST1, NECTIN1, NEFL, NEGR1, NELL2, NENF, NEO1, NFASC, NGFR, NICOL1, NID1, NID2, NLGN1, NLGN2, NOTCH2, NOTCH3, NPC2, NPDC1, NPEPPS, NPM1, NPPC, NPTN, NPTX1, NPTX2, NPTXR, NPY, NRCAM, NRGN, NRN1, NRP1, NRP2, NRXN1, NRXN2, NRXN3, NSG1, NTM, NTNG1, NTRK2, NTRK3, NUCB1, NUCB2, NXPH1, NXPH4, OAF, OGN, OLFM1, OLFM2, OLFML2A, OLFML3, OMD, OMG, OPCML, OPTN, ORM1, ORM2, OXT, P4HB, PALM, PAM, PAPLN, PARK7, PBXIP1, PCDH1, PCDH10, PCDH17, PCDH7, PCDH8, PCDH9, PCDHAC2, PCDHGC3, PCDHGC5, PCMT1, PCOLCE, PCSK1, PCSK1N, PCSK2, PCYOX1, PDGFA, PDGFB, PDGFRB, PDIA3, PDIA4, PDYN, PEBP1, PEBP4, PENK, PEPD, PFN1, PGAM1, PGAM4, PGK1, PGK2, PGLYRP2, PGM1, PGRMC1, PGRMC2, PHLDB3, PI16, PIANP, PIGR, PIK3IP1, PITHD1, PKM, PLA2G15, PLBD2, PLD3, PLD4, PLEKHB1, PLG, PLGLB1, PLGLB2, PLOD1, PLOD3, PLS1, PLTP, PLXDC1, PLXDC2, PLXNB2, PLXNB3, PNOC, PODXL2, POMGNT1, PON1, PON3, POTEE, POTEI, PPIA, PPIAL4A, PPIB, PPIC, PPP5C, PRAP1, PRCP, PRDX1, PRDX2, PRDX4, PRDX6, PRELP, PRG4, PRKCSH, PRNP, PROC, PROCR, PROS1, PROZ, PRRG1, PRRT2, PRRT3, PRSS1, PRSS2, PRSS23, PSAP, PSAT1, PTGDS, PTN, PTPRF, PTPRG, PTPRJ, PTPRN, PTPRN2, PTPRR, PTPRS, PTPRZ1, PVALB, PVR, PZP, QDPR, QPCT, QSOX1, QSOX2, RAB1A, RAD23B, RARRES2, RBP4, RCN1, RCN2, RELN, RGMA, RGMB, RIDA, RNASE1, RNASE2, RNASE4, RNASE6, RNASET2, RNF13, ROBO1, ROBO2, RPS27A, RTN1, RTN4R, RTN4RL1, RTN4RL2, S100A6, S100B, SAA1, SAA4, SCG2, SCG3, SCG5, SCGB1A1, SCN3B, SCN4B, SCRG1, SCUBE2, SDF4, SELENBP1, SELENOM, SELENOP, SELL, SELPLG, SEMA3A, SEMA3B, SEMA3C, SEMA3G, SEMA4B, SEMA6A, SEMA6C, SEMA6D, SEMA7A, SERPINA1, SERPINA10, SERPINA3, SERPINA4, SERPINA5, SERPINA6, SERPINA7, SERPINC1, SERPIND1, SERPINE2, SERPINF1, SERPINF2, SERPING1, SERPINI1, SEZ6, SEZ6L, SEZ6L2, SFRP4, SGCE, SH3BGRL, SH3BGRL3, SHBG, SHISA5, SHISA6, SHISA8, SIAE, SIGLEC14, SIGLEC5, SIRPA, SIRPB1, SIRPG, SLC38A10, SLC39A10, SLC3A2, SLC5A5, SLC6A1, SLIT1, SLITRK1, SLITRK4, SLITRK5, SLPI, SMOC1, SMPD1, SMPDL3A, SMPDL3B, SNCA, SNCG, SNED1, SOD1, SOD2, SOD3, SORCS1, SORCS2, SORCS3, SORL1, SORT1, SPARC, SPARCL1, SPINK6, SPINT1, SPINT2, SPOCK1, SPOCK2, SPOCK3, SPON1, SPON2, SPP1, SPRING1, SRPX, SSC5D, SST, ST6GAL2, ST6GALNAC1, ST8SIA3, ST8SIA5, STC2, STK31, STMN1, STMN4, SULF2, SUN3, SUSD5, SYT1, TAC3, TAFA5, TAGLN, TALDO1, TATDN1, TCN2, TEX15, TF, TFRC, TGFBI, TGFBR3, TGM4, TGOLN2, THBS1, THBS2, THBS4, THY1, TIMP1, TIMP2, TIMP4, TK2, TKT, TMCC1, TMED7, TMEFF1, TMEM132A, TMEM132B, TMEM132C, TMEM132D, TMEM25, TMEM59L, TMPRSS13, TMSB4X, TMSB4Y, TNFRSF12A, TNFRSF21, TNR, TNXB, TPBG, TPD52, TPI1, TPM1, TPP1, TREM2, TRHDE, TRIM3, TTR, TUBA1A, TWSG1, TXN, TXNDC5, TYRO3, UACA, UBA52, UBB, UBC, UBE2L3, UBE2V1, UBQLN1, UBQLN2, UBQLN4, UCHL1, UGT8, UNC5B, UNC5C, UNC5D, UQCC4, USH2A, VAPA, VASN, VCAM1, VCAN, VCL, VGF, VIM, VSIG4, VSTM2A, VSTM2B, VTN, VWA1, VWC2, VWF, WBP2, WDR1, WFDC1, WFDC2, WFIKKN1, WFIKKN2, XAB2, XPNPEP1, XXYLT1, XYLT1, YIPF3, YWHAB, YWHAE, YWHAG, YWHAZ, ZP2
Column: DAD2-14-e12286-s002.xlsx-Table_S2-Unnamed_1
Caption: or homologous genes into protein scores and pooled the data (5039 proteins, see Table **S1**)  Supporting information  Click here for additional data file

Genes (853): A1BG, A2M, ABCA2, ABCB9, ABHD14A, ABI3BP, ACE, ACHE, ACTA1, ACTB, ACTBL2, ACTG1, ADA2, ADAM11, ADAMTS2, ADAMTS4, ADAMTS8, ADGRB1, ADGRB2, ADGRB3, ADGRL1, ADGRL3, ADIPOQ, AEBP1, AFM, AGRN, AGT, AHSG, AJAP1, ALB, ALCAM, ALDOA, ALDOC, AMBP, AMY2B, ANGPTL2, ANPEP, ANXA5, AP2B1, APCS, APLP1, APOA1, APOA2, APOA4, APOC1, APOC3, APOH, APOL1, APOM, ARMH4, ASAH1, ASPH, ATF6B, ATP6AP1, ATP6AP2, AXL, AZGP1, B3GALNT1, B3GNT2, B3GNT9, B4GALT1, B4GAT1, BASP1, BCAN, BCHE, BDNF, BGN, BLMH, BMP1, BPNT2, BSG, BTD, C11orf87, C16orf89, C1QTNF3, C1QTNF4, C1R, C1S, C1orf56, C3, C4A, C4B, C5, C6, C7, C8A, C8G, C9, CA1, CA11, CA2, CACHD1, CACNA2D1, CACNA2D2, CACNA2D3, CADM1, CADM2, CADM4, CALB1, CALCA, CALM1, CALR, CAMK2A, CAMK2D, CANT1, CANX, CAPG, CARTPT, CAT, CBLN2, CBLN3, CBLN4, CBR1, CBR3, CCDC126, CCK, CCL14, CCN2, CD109, CD14, CD248, CD5L, CD93, CD99L2, CDH10, CDH11, CDH13, CDH15, CDH18, CDH2, CDH22, CDH5, CDH6, CDH7, CDH8, CELSR2, CEMIP, CENPF, CETP, CFB, CFD, CFH, CFHR1, CFHR2, CFI, CFL1, CFP, CGREF1, CHAD, CHI3L1, CHL1, CHRD, CHST10, CHST15, CHST8, CKB, CLASRP, CLEC11A, CLEC3B, CLIC1, CLIC4, CLSTN1, CLSTN2, CLU, CLUL1, CNDP1, CNR1, CNTN2, CNTN3, CNTN4, CNTN6, CNTNAP2, CNTNAP4, CNTNAP5, COCH, COL14A1, COL18A1, COL1A1, COL1A2, COL28A1, COL3A1, COL4A1, COL4A2, COL5A1, COL6A1, COL6A3, COLEC12, COMP, COTL1, CP, CPB2, CPD, CPN1, CPN2, CPQ, CPVL, CRELD1, CRISP3, CRP, CRTAC1, CSF1, CSPG4, CSPG5, CST3, CST6, CSTB, CTSB, CTSF, CTSH, CTSK, CTSO, CTSS, CTSV, CUTA, CXADR, CXCL12, CYTL1, DAG1, DBI, DCC, DCD, DDAH1, DDB1, DDR1, DEFA1, DEFA3, DES, DGCR2, DIPK1C, DIPK2B, DKK3, DLD, DLK2, DLST, DMXL2, DNAAF1, DNAJC3, DNASE2, DNER, DOCK10, DPP10, DPP6, DPP7, DPT, DSC2, DSC3, DSG2, DTD1, ECM1, ECM2, ECRG4, EDN3, EFCAB14, EFNA1, EFNA3, EFNB1, EFNB2, EGFR, EIF4G3, EMILIN1, EMILIN2, ENDOD1, ENO1, ENO2, ENPP6, EPDR1, EPHA4, EPHA5, EPHA7, EPHB2, EPHB6, ERAP1, ERP44, ESAM, EXT2, EXTL2, F10, F11, F12, F13A1, F13B, F2, F9, FAIM2, FAM20C, FAM3C, FAP, FAT2, FBLN2, FBLN5, FBLN7, FBN1, FCGBP, FCGR2A, FCGR2C, FCGR3B, FETUB, FGA, FGB, FGFR2, FGFR3, FGL2, FITM1, FKBP1A, FLNA, FN1, FOLR2, FRRS1L, FRZB, FSCN1, FSTL1, FUCA1, FUCA2, GAA, GALNS, GALNT15, GALNT16, GALNT18, GALNT2, GALNT7, GANAB, GAP43, GAPDH, GAPDHS, GAS6, GASK1B, GBA1, GC, GDA, GDI1, GDI2, GFRA2, GGCT, GLDN, GLG1, GLO1, GLRX, GM2A, GMFB, GMFG, GNPTG, GNRH1, GOLIM4, GOT1, GOT2, GPC1, GPI, GPNMB, GPR158, GPR37, GPR37L1, GPX3, GRB2, GRIA2, GRN, GSN, GSS, GSTO1, GSTP1, HABP2, HAPLN4, HBA1, HBB, HBD, HBZ, HEG1, HEXA, HEXB, HFE, HGFAC, HJV, HLA-A, HLA-C, HLA-G, HP, HPR, HPRT1, HPX, HRG, HS6ST2, HS6ST3, HSP90B1, HSPA13, HSPA1A, HSPA5, HSPA8, HSPA9, HSPE1, HSPG2, HYAL1, HYI, HYOU1, ICAM1, ICAM2, ICAM5, ICOSLG, IDS, IFNAR2, IGF2, IGF2R, IGFALS, IGFBP2, IGFBP3, IGFBP4, IGLL1, IGSF21, IL18BP, IL6R, IMPA1, ISLR, ISLR2, ITGBL1, ITIH1, ITIH4, ITIH5, JAM2, JAM3, JCHAIN, KCTD12, KDM2A, KIAA0319L, KIAA1549L, KIT, KITLG, KLK6, KNG1, KRT10, KRT12, KRT16, KRT18, KRT2, KRT24, KRT26, KRT27, KRT28, KRT5, KRT6B, KRT9, LAIR1, LAIR2, LAMA2, LAMB2, LAMC1, LAMP1, LAMP2, LBP, LCAT, LCP1, LDHA, LDHAL6A, LDHB, LDHC, LFNG, LGALS1, LGALS3BP, LINGO1, LMAN1, LMAN2, LOC102724971, LRG1, LRP1, LRP11, LRP1B, LRP8, LRRC4, LRRC4B, LRRN1, LRRTM2, LSAMP, LSR, LTBP1, LTBP2, LUM, LY6H, LYNX1, LYVE1, LYZ, MAG, MAN1A1, MAN1A2, MAN1B1, MAN1C1, MAN2A1, MAN2A2, MAN2B2, MANEAL, MANSC1, MARCKS, MASP1, MDGA1, MDGA2, MDH1, MDH2, MDK, MEGF10, MEGF8, MEGF9, MELTF, MERTK, METRNL, METTL18, MFGE8, MGAT1, MGAT2, MGAT3, MGAT5, MGP, MIA3, MIF, MINPP1, MLEC, MMP11, MMP14, MMP17, MMP2, MMRN2, MRC1, MRC2, MSLN, MSN, MSTN, MT1A, MT1B, MT1E, MT1F, MT3, MXRA7, MXRA8, MYDGF, MYOC, NAGA, NAXE, NCAM1, NCAN, NCSTN, NDRG2, NDRG4, NDST1, NEFL, NEGR1, NELL2, NENF, NFASC, NGFR, NICOL1, NID1, NOTCH2, NOTCH3, NPDC1, NPEPPS, NPM1, NPPC, NPTX1, NPTX2, NPTXR, NPY, NRCAM, NRGN, NRN1, NRXN1, NRXN2, NRXN3, NSG1, NTM, NTNG1, NTRK3, NXPH1, NXPH4, OLFM1, OLFML3, OMD, OMG, OPCML, OPTN, ORM1, OXT, P4HB, PALM, PAM, PARK7, PBXIP1, PCDH1, PCDH10, PCDH17, PCDH7, PCDH9, PCDHAC2, PCDHGC3, PCDHGC5, PCMT1, PCOLCE, PCSK1, PCSK1N, PCSK2, PCYOX1, PDGFA, PDGFB, PDGFRB, PDIA3, PDIA4, PDYN, PEBP1, PEBP4, PENK, PEPD, PGAM1, PGAM4, PGK1, PGLYRP2, PGM1, PGRMC1, PHLDB3, PI16, PIK3IP1, PITHD1, PKM, PLA2G15, PLBD2, PLD3, PLD4, PLEKHB1, PLG, PLGLB1, PLGLB2, PLOD1, PLOD3, PLS1, PLTP, PLXDC1, PLXDC2, PLXNB2, PLXNB3, PNOC, PODXL2, POMGNT1, PON1, PON3, POTEE, POTEI, PPIA, PPIAL4A, PPIB, PPIC, PPP5C, PRAP1, PRCP, PRDX1, PRDX2, PRDX4, PRDX6, PRG4, PRKCSH, PRNP, PROC, PROZ, PRRT2, PRRT3, PRSS23, PSAP, PSAT1, PTPRF, PTPRG, PTPRJ, PTPRN, PTPRN2, PTPRS, PTPRZ1, PVALB, PVR, PZP, QDPR, QSOX1, RAB1A, RARRES2, RBP4, RCN2, RELN, RGMA, RGMB, RIDA, RNASE1, RNASE2, RNASE4, RNASET2, RNF13, RTN1, RTN4R, RTN4RL1, RTN4RL2, S100A6, S100B, SAA1, SAA4, SCG2, SCG3, SCG5, SCN3B, SCN4B, SCRG1, SCUBE2, SDF4, SELENOM, SELENOP, SELL, SELPLG, SEMA3A, SEMA3B, SEMA3C, SEMA3G, SEMA4B, SEMA6A, SEMA6D, SERPINA1, SERPINA3, SERPINA4, SERPINA5, SERPINA6, SERPINC1, SERPIND1, SERPINE2, SERPINF2, SERPING1, SEZ6, SEZ6L, SEZ6L2, SFRP4, SGCE, SH3BGRL, SH3BGRL3, SHISA5, SHISA6, SHISA8, SIAE, SIGLEC14, SIGLEC5, SIRPA, SIRPB1, SIRPG, SLC39A10, SLC3A2, SLC6A1, SLIT1, SLITRK1, SLITRK5, SMPD1, SMPDL3A, SNCA, SNCG, SNED1, SOD1, SORCS1, SORCS2, SORCS3, SORT1, SPARCL1, SPINK6, SPINT1, SPINT2, SPOCK2, SPOCK3, SPRING1, SRPX, SSC5D, SST, ST6GALNAC1, ST8SIA3, ST8SIA5, STC2, STK31, STMN4, SULF2, SUN3, SUSD5, SYT1, TAC3, TAGLN, TALDO1, TATDN1, TEX15, TF, TGFBI, TGM4, TGOLN2, THBS1, THBS4, THY1, TIMP1, TIMP2, TIMP4, TK2, TKT, TMED7, TMEFF1, TMEM132A, TMEM132B, TMEM25, TMSB4X, TMSB4Y, TNFRSF12A, TNFRSF21, TPBG, TPD52, TPI1, TPM1, TPP1, TREM2, TRHDE, TUBA1A, TWSG1, TXN, TXNDC5, TYRO3, UACA, UBA52, UBB, UBC, UBE2V1, UBQLN1, UBQLN4, UCHL1, UGT8, UNC5B, UNC5C, UNC5D, UQCC4, USH2A, VASN, VCAM1, VCAN, VGF, VIM, VSIG4, VSTM2A, VSTM2B, VTN, VWA1, VWC2, VWF, WBP2, WDR1, WFDC1, WFDC2, WFIKKN1, WFIKKN2, XAB2, XPNPEP1, XXYLT1, XYLT1, YIPF3, YWHAE, YWHAG, YWHAZ, ZP2
Column: DAD2-14-e12286-s002.xlsx-Table_S3-Unnamed_1
Caption: or homologous genes into protein scores and pooled the data (5039 proteins, see Table **S1**)  Supporting information  Click here for additional data file

Paper: PMC9074716 (part 1 of 2)
